Gene lists read by software from the paper's tables and supplementary files (Rummagene). Names were converted to human gene symbols, whatever the organism studied; row order is not kept.

Genes (296): BUB3, RAD9A, PKMYT1, APEX1, BRSK1, UIMC1, DMAP1, VCP, POLR2A, CDK4, TOP2A, RBMX, DCTN1, CDC25C, PLK2, PIN1, CDK10, MSH2, MCM3, POLG, APTX, CHEK2, TPX2, SESN2, FANCB, TFAP2C, RAD21, TIGAR, YWHAB, TERF2IP, MAPRE1, H3C1, CDC25B, CDK8, CDC27, DYRK2, NEK7, MLH1, MIS18A, PPP2CA, NUDT1, TLK1, SMC1A, WEE1, KAT5, FOS, LIG4, TP73, CUEDC2, BORA, ERCC3, BABAM2, CDK11B, CDK2, HCFC1, HELQ, SMC2, BABAM1, XRCC5, CDC6, RECQL5, CDKN1B, TDP1, ACD, SMC4, CDT1, PLK3, TRRAP, FOXK2, DDB1, CCND3, PPP2R2A, CSNK2A1, BRIP1, CENPF, CIRBP, RAD51, ANAPC1, INCENP, HIPK2, RCC2, RPA1, CCNA2, CDC25A, ERCC2, RAD54L, ERCC6L, RECQL, DDIT4, TP53, USP10, YWHAZ, MASTL, POLH, PBK, CDK5, UBE2S, RAD23A, DCLRE1C, ARPP19, CCP110, DTX3L, ORC1, RRM1, ATM, WAPL, SMARCA4, RAD23B, MCM4, YWHAH, CHFR, SMC3, YWHAG, CDK9, CCNH, CDC23, CKAP5, VRK3, RIF1, TTK, CIP2A, BRCA2, H2AX, S100A6, USP1, PPP5C, MDM2, CDC73, BRSK2, MRE11, CDK6, NCAPD3, E2F1, XPA, ATR, PPP1CA, UBE2N, EAPP, PCNA, VRK1, PRKDC, TYMS, MCM2, ZC3HC1, PTPN12, UBE2A, RPA2, CCNE1, CABIN1, PHLDA3, PWWP3A, TRIM28, SPART, SMARCAL1, CHEK1, MUTYH, ORC2, CDC20, WWOX, NUMA1, USP4, BLM, CDKN1C, CLSPN, PTPA, RBL2, UBE2T, UVRAG, YWHAQ, PTPRA, NHEJ1, HUS1, ANAPC2, FOSB, CENPT, OTUB1, ATRIP, RAD17, MCPH1, AURKA, FEN1, PAXX, TFCP2, DDX3X, BRCA1, CDC37, CDCA2, TERF2, PRIM2, TACC3, CDKN1A, BRCC3, UBE2C, CDK7, CCAR2, CEP55, GSTP1, XPC, RCC1, MKI67, PLK1, CENPI, LMNA, PPP2R1A, CCNE2, RNF2, CDKN2A, FANCD2, CCND2, CLASP2, TRIM29, PCM1, AURKC, CDC16, CENPE, FANCA, PTTG1, XRCC1, TOP1, SMG1, CSNK1A1, SKP2, NTMT1, CDC7, AURKB, YY1, KIF11, PPM1D, ALKBH7, ANP32A, BUB1B, MCM7, CDKN2C, RCHY1, SMARCA5, WRN, PNKP, TP63, CAD, PHB1, ATRAID, CEND1, GMNN, PARG, LATS2, CCND1, RAD18, STAG2, CDK12, DDB2, DPYD, CDIP1, PRIM1, NAA10, ERCC1, BRD2, ENSA, MAD2L1, ADD1, YWHAE, CENPA, UBE2B, MSH6, NBN, FOXM1, TP53BP1, TPT1, MEX3C, HJURP, TOPBP1, SFN, ANAPC10, RB1, JUNB, SLK, CDC45, MGMT, CCNB1, TMPO, CCNF, RBBP8, ANAPC11, ERCC4, USP2, COPS5, RECQL4, LATS1, VIM, CDK16, CDK1, TRIB2, GADD45A, ORC6, NPM1, RAD50, XRCC6
Column: mmc2.xlsx-Table_S2-Gene_symbol
Caption: Supplementary material

Paper: PMC10590872
